Gene lists read by software from the paper's tables and supplementary files (Rummagene). Names were converted to human gene symbols, whatever the organism studied; row order is not kept.

Genes (8): AADAT GAPDH HAAO IDO1 KMO KYAT3 KYNU QPRT
Column: 1476-9255-8-25.nxml--Target_transcript
Caption: was used (Applied Biosystems, Palo Alto, CA, USA). Primers (Invitrogen) are provided in Table **1**  Transcripts analyzed by real-time PCR, gene symbols and primer sequencesINDOTDO2KMOHAAOCCBL1AADATCCBL2GOT2KYNUQPRTGAPDH

Genes (11): AADAT GAPDH GOT2 HAAO IDO1 KMO KYAT1 KYAT3 KYNU QPRT TDO2
Column: 1476-9255-8-25.nxml--Gene

Paper: PMC3204223
